Source: Rummagene, which extracts columns of genes from supplementary tables. Genes are given as human symbols even where the study used another organism, and not in the table's order.

Genes (7): ANPEP, CD34, LIF, NANOG, POU5F1, PTPRC, SOX2
Column: jsrm-06-026.pdf-0-Molecular; jsrm-06-026.pdf-6-Molecular

Paper: PMC3908252
